Paper: PMC5381638
Gene lists read by software from the paper's tables and supplementary files (Rummagene). Names were converted to human gene symbols, whatever the organism studied; row order is not kept.

Column: evw292.nxml--Gene_ID
Caption: 2005. In this respect, several copies of piggyBac have been described as domesticated sequences (**table 1**)  Structural and Putative Functions of Eight Domesticated piggyBac ElementsPGBD1PGBD2PGBD3PGBD4KOBUTAPGMTPB2PGBD5
Genes (5): PGBD3, PGBD5, PGBD4, PGBD1, PGBD2
